Source: Rummagene, which extracts columns of genes from supplementary tables. Genes are given as human symbols even where the study used another organism, and not in the table's order.

Genes (35): ICOS CD1C CD86 CTLA4 NT5E CCR5 KIR3DL1 IL21R MRC1 CD7 IL7R CD70 HAVCR1 CD33 IRF5 CD8A CCL2 IL12RB1 IL23R FOXP3 CD8B CD163 NOS2 CCR1 CD55 CXCR3 B3GAT1 CCR4 THBD CCR6 CD14 CD19 LAG3 CXCR5 CD68
Column: ijgm-17-2037.nxml-Table_2-Gene_markers_1

Paper: PMC11095400
